Paper: PMC12390769 (part 3 of 23)
Gene lists read by software from the paper's tables and supplementary files (Rummagene). Names were converted to human gene symbols, whatever the organism studied; row order is not kept.

Column: CTM2-15-e70449-s002.xlsx-Table_S16-Unnamed_98
Genes (110): SUCLA2, HYOU1, SCFD1, LSM8, GNAZ, CMAS, COPS4, PPID, NOS1, BTBD8, NDUFS3, RLBP1, GRSF1, CRYM, MRPL1, FUS, CCDC43, PSMD1, TRIM46, MATR3, IGSF9B, ABI2, VAPB, CEP170B, ITPK1, PIR, RPH3A, YJEFN3, SLC4A8, STX16, FRRS1L, OPA1, MDH1, MT3, PPFIA3, SERPINI1, ERP29, MICOS13, FEN1, RBP1, MPDU1, MTMR1, TPRG1L, CAMSAP3, NUCLEOLIN, SLC6A11, CCT3, S100A13, TBCD, OXCT1, TGM2, COX6C, FBXO41, NME1, CHRM1, MRPL4, RAB5A, CPNE7, RPS4X, LSM3, GALM, PVALB, NCOA7, ATAD1, TCEAL6, ACO2, NDUFB11, RPL30, EZR, LHPP, PRKCG, COPG2, PGAM1, NRCAM, TLN2, SNX30, GNAI3, XRCC6, MGRN1, SERPING1, ANXA7, TRHDE, ADGRL1, HAPLN4, PFDN6, HNRNPK, LTA4H, SSB, USP14, GPD1L, C1R, NECAB2, ACTN2, ACSL6, WDFY3, PGM1, USP9X, DPYSL5, SCARB2, LARP1, RPS27, CSNK2A2, PIN1, SYN2, DUSP3, GSR, FLOT1, GABARAPL1, ZYX, ITPR1

Column: CTM2-15-e70449-s002.xlsx-Table_S16-Unnamed_105
Genes (72): BANF1, NTPCR, VPS35, GSR, TFAM, PSAP, NDUFA11, DCLK1, BAIAP2, PRKCA, HLA-B, LSM7, RPS27, SPR, ATG4B, TMED8, MRPL37, LRRTM4, ENAH, PHKA1, SPTBN4, ACTR3B, LLGL1, SNAPIN, NRXN3, ATP8A2, ANXA7, CMAS, MAP2, SNRNP70, BCAP29, KIF21A, TRNT1, DAG1, DIABLO, SLC4A8, SH3GLB1, NTNG2, CSPG5, RIMS1, KIFBP, IQSEC2, LZTFL1, MPP1, RPLP0, SLC14A1, SPIRE1, MGST1, ARSA, LYRM7, UBQLN4, SNRPC, KALRN, CRYL1, PHYHIPL, PPP1CC, STX16, KRT9, SERPINI1, POLR2B, PTGDS, RNPEP, RLBP1, CACNA2D3, PYGB, DYNC1LI2, ASAP1, H4C2, VAT1L, AGK, MAPK8IP3, RPS6

Column: CTM2-15-e70449-s002.xlsx-Table_S16-Unnamed_112
Genes (111): SEC62, BSN, GIT1, MYH9, BAIAP2, PCLO, SLC25A5, EPB41L2, EEF1A2, ACTR3B, WDFY1, CFB, H4C2, OSTF1, SRSF1, GNB5, PRRT3, TPM4, SEC24A, ERLIN2, TAB1, NPEPL1, SCYL2, AKR1A1, ABL2, SPP1, PRDX6, UGGT1, SLC4A8, FGA, CNN3, ITGAV, MTCH2, HSP90AB1, FASTKD2, COPG2, DHRS11, FEN1, ASPA, ACTR3, PNP, GFAP, SELENBP1, COMMD3, PPT1, AGO2, RANBP6, NRXN3, STRADA, MACROH2A2, CADM2, CRMP1, HUWE1, ARL8B, PSMB2, ITPR1, HYOU1, RPL27, MATR3, ATP5PD, MPST, CDH20, RPS15A, NTPCR, TJP2, IQSEC2, ADSL, C3, CKAP5, TMEM70, PAFAH1B2, DIP2C, TBCD, MARK1, ABAT, BANF1, HNRNPD, MVD, NPTN, PMPCA, TUBAL3, VAT1, RPLP0, PADI2, MT-ND4, PSMA1, ARFGAP1, CASKIN1, SPTBN2, UBE2V2, ORM1, ABLIM2, CDC37, ACO2, CHMP2A, GSPT1, COPB2, LLGL1, MYO18A, ATP5F1A, MCFD2, NUMA1, ALAD, MRPL12, NAGK, ACTA1, VCAN, RPH3A, NME3, TNC, HP1BP3

Column: CTM2-15-e70449-s002.xlsx-Table_S16-Unnamed_119
Genes (529): ACTN2, ACP1, SCAMP1, PCDH1, ALDOA, PAFAH1B2, GDI2, SGSM1, CPNE6, TPP1, RPL10A, OGT, SLC25A13, ACAN, GCLC, MPP1, NSF, HNRNPU, APOE, KIAA0513, LONP1, DDT, BSN, TMT1A, NPTX1, FTH1, ANP32A, PARP1, SLC7A14, ANXA5, PCMT1, RDX, SEPTIN3, MBOAT7, H1-0, SYT2, GNG2, FABP3, DBT, PYGB, TEX2, DLGAP3, MAG, VAT1L, NECAB2, DDX6, RAB1A, ILF2, H3-3A, TPPP3, XRCC6, SRGAP2, CHCHD6, PGK1, SYT1, EEF1D, PFKFB2, CNDP2, PALM, ARPP19, PRKDC, CARS1, STX7, FARSB, PMP2, DAG1, WDR7, CAMK4, TOMM70, NUCLEOLIN, AHNAK, STX12, DDX17, FTL, RPS3A, ATP2B4, PRKCG, AGRN, PTPRN, BASP1, SLC25A22, HTT, RPS13, NT5DC3, DHX15, GSN, TMSB10, ETFA, LINGO1, NUMA1, LASP1, FTO, NUDT5, CCDC6, WASF1, PCLO, AP3B2, TRIM28, SNX12, GFAP, ALDH1A1, CIT, HAPLN4, PLCH1, YLPM1, BCAS1, STK39, MBLAC2, NEFM, C2CD4C, SHANK2, SEZ6L, PIP5K1C, CA4, ACSL1, GSR, LLGL1, NRXN1, ABR, CAP2, ANXA7, HSPD1, CLIC4, TMEM126A, ACTR3B, RAP2A, FAF1, MINK1, PDIA6, RNH1, HSDL2, VPS35, ACO1, ANXA6, AGAP2, GAA, TMX3, HDGF, GRHPR, SLC6A17, PLIN4, CTNND2, LAMTOR5, DGKB, DMTN, FAM171A2, FRMD4A, MYLK, CDC50A, DDX1, SNX1, SEPTIN2, LAMB2, CRMP1, MACROH2A2, SIRPA, RPLP0, SAR1A, LGI3, ATP6V1H, HPCA, HYOU1, HNRNPUL2, DCTN3, COPG1, XRCC5, KCNAB2, NDUFS3, HSPA4L, ACADVL, INPP4A, PPP1R9B, PHGDH, SLC8A2, ANLN, CISD1, SV2B, SYN2, VPS4B, NEFH, RAC1, CCK, RPS18, PPA1, BDH2, MYH9, HSPA2, MPP2, EPN1, PAK3, COL1A2, RAB3C, FAM107A, RTCA, GABBR2, DPP6, GIT1, GSTP1, RTRAF, IQSEC1, PSMB2, QDPR, MAPK1, QKI, LY6H, AP2A1, TJP2, NCAM1, SLC44A1, DPP10, LETM1, DNM2, BRK1, PCBP1, UBE2Q1, VPS26B, SH3GL2, ASPA, NRN1, GDAP1, SLC1A4, SYAP1, SLC30A3, PABPC1, ENOPH1, EFR3B, CAMK2A, PSD3, VAMP2, TLN2, ATCAY, ANXA1, MTMR12, CNTN2, CRYAB, MAPK3, DPYSL3, RPS7, PTPRS, ENPP6, PRDX6, SNRNP200, CPE, STXBP3, CD47, SYNGAP1, SYNJ1, RAB33A, SNAP91, KHDRBS1, SLC4A8, SARS1, ME3, CMPK1, HOPX, SFXN3, PDXP, WDFY1, PRR36, PIP4K2A, MAPT, TIMM44, ASAP1, SIRT2, HNRNPK, P4HB, NPTXR, HEBP2, GGT7, PCCB, DDX39B, HNRNPM, TPP2, CRYL1, TMEM121B, ATP8A1, CSPG5, CMPK2, DYNC1LI1, CPNE5, DYNC1I2, ARL6, ATOX1, SEPTIN4, GRIA4, PRDX1, PHACTR1, SFPQ, LUC7L2, ATP1B3, LMNB2, WDR1, LMNA, EPHA4, TLN1, NHERF1, NAPA, SEPTIN5, NRCAM, CAMK2D, ABHD11, SYNGR1, SYNGR3, CAB39, PSMD10, FLNA, NAPG, SLC60A1, NPM1, RPS6, UCHL1, AMPH, ACSS1, DYNC1I1, PAK1, PDE2A, HK1, CRYM, HP1BP3, ACLY, GLTP, NUMBL, FLNB, ROGDI, TSLIG3B, TPM1, PACS1, NEFL, ACAD9, CD99L2, PADI2, ERLIN2, ACAA2, HNRNPL, TJP1, MSN, RAP1GAP, PLEKHB1, GLRX, SEPTIN9, TBC1D24, AARS1, ATP6V0A1, CRACDL, SNX18, CNN3, SH3GLB2, CADM2, NCOA7, APMAP, CAPZA2, PTGR2, TRNT1, BAIAP2, GNG4, CHL1, MBP, TMX4, KIF5B, AP2B1, SYN3, CYB5R2, KCNA2, DBNL, CDKL5, WASHC5, LAMA2, IGBP1, UBQLN1, BKGD, ANXA2, MAP2, CYB5R1, PXK, TPR, RCAN1, CNRIP1, EPB41L2, DUT, BCAS3, ERMN, ATP6V1E1, H1-4, ALDH1L1, CORO1A, FASTKD2, PPP1R1B, SYNPO, GPRIN1, STX16, SCN2A, SRSF1, GABRA1, EIF1, PLPBP, SNCA, AP2A2, LSAMP, NACA, ADD1, IDH1, PVALB, IQGAP1, PRKAR2B, FEN1, FXYD6, ATP6V0D1, CHGB, DNAJC6, RAB3A, RABL6, ASS1, SF3B3, PTK2B, PITRM1, TXN, IQSEC2, MVP, ATP6V1A, FNTA, GFRA2, AGFG1, MYH14, VAPB, WIPF2, SLC17A7, ACTN4, RUVBL1, RAB12, TST, PPP1CC, RAP1GAP2, ARPC3, PDPK1, PLXNA1, PHF24, COPS6, CA2, UBA6, COA6, TPRG1L, DLG2, CFL2, L1CAM, DHX9, HADHA, RAP1GDS1, PCP4, JPT1, CARMIL2, SAMHD1, GDA, CNP, EEF1A1, COTL1, CYFIP1, CAMKV, PFN1, HSP90AA1, PPT1, CASKIN1, ATL1, HRAS, STX1A, GDAP1L1, SHANK3, CALR, CEP170B, LAMC1, INA, WASL, PRPF8, MYO1D, TAGLN2, NPTN, RPL12, SELENBP1, CRIP2, CACNG3, PRKAR1A, NRXN3, PTMA, VGF, AK4, GSTO1, UBE2V2, CLDN11, IRGQ, ICAM5, ACSL4, DDX3X, CLU, PLS3, PRRT2, ELMO1, DKK3, GSTM1, SH3GL3, GRIA2, PRNP, RTN1, SYT7, EZR, DNM1, CC2D1A, GATD3, PIK3CA, PYGM, SSB, SNCG, FLOT2, NIT2, HIBADH, SYN1, MAP2K1, RIMS3, CDC42, PPFIA2, DCAKD, FGF1, PACSIN1, PCSK1N, CARNS1, ARHGAP35, H4C2, NECTIN1, MACROH2A1, PSMA1, DMXL2

Column: CTM2-15-e70449-s002.xlsx-Table_S16-Unnamed_126
Genes (514): PCSK1N, HYOU1, SRR, RAB6B, GNG4, SCN2A, STX16, MARK2, MBOAT7, WDR13, CPE, HSPG2, DNAJC6, SNX1, CAPN2, NECTIN1, MYH9, SNX6, ALDH1A1, ITGA6, CCDC6, TJP2, CRYAB, CACNG3, DPP10, PNP, QKI, ACTN1, PCBP1, HP, CPNE9, PICALM, C2CD4C, CA4, DLGAP1, CPPED1, NPTX1, ERMN, JPT1, ACSS1, ANLN, EPB41L2, PDIA6, RPLP0, ELMO1, THY1, LCP1, DDX39B, ICAM5, ANK2, SNCA, PLXNA4, UBE2L3, TLN2, SYN3, SHANK3, CAB39, MAP1B, MYO1D, SYN1, VAT1, LIPE, MAP2, PCDH1, CCNF, PTMA, PIP5K1C, SFXN3, CADM2, FXR2, GRHPR, PLXNA1, ANXA5, MOG, SYT11, HPCA, ADD2, ACBD7, GDA, NAPG, LSAMP, ANXA1, ARL8B, CBR1, TPPP3, CASKIN1, VPS26B, BSN, MBP, PSD3, ALDOA, BASP1, PRKDC, ANKMY2, AARS1, ENPP6, HAPLN2, NAPEPLD, SNX12, SEPTIN10, TBC1D24, RLBP1, CLDN11, RNH1, SGIP1, CAP2, BRINP1, PSMB2, SYNGAP1, KCNAB2, XRCC5, FN3KRP, SHTN1, LY6H, AGFG1, PRKAB2, NME1, MVP, SAMHD1, HP1BP3, CDC50A, HIBCH, CKMT1B, ATP6V0D1, WDFY1, HSPA2, FARSA, SEPTIN5, MECR, ACAA1, ACLY, NUDT5, PADI2, DNM1, CLIC4, ATP2B4, SLC60A1, HUWE1, GAS7, IQSEC1, SEZ6L, RIMOC1, PPP1CC, ACTR3B, SLC30A3, RAB3C, ITPA, PAK3, MECP2, MPST, TPP1, BIN1, SCO1, LETMD1, NCS1, CSPG5, SHANK2, NUMA1, NTRK2, RAPGEF2, AP2M1, IPO7, GATD3, AKAP5, WDR7, DLG4, KATNAL1, SARS1, SLC8A2, DDAH2, LMNA, NDUFA13, CAMK2D, DHX9, NARS1, RHOG, L1CAM, GIT1, DPP6, NEFL, EIF3E, ALAD, LGI3, PSME1, CLTA, ACAN, XRCC6, CAMK4, CDH10, GNA13, AMPH, AP3M2, LANCL1, NEFM, PMM1, PDE2A, SLC25A22, H1-0, FTL, MAPK1, ACTR3, MYH14, RAP2B, CRIP2, MINK1, ANXA6, SEPTIN11, PHGDH, HSPA13, LAMTOR2, OSBPL1A, MT-ND4, SIRT2, STXBP5, HEBP2, PHF24, PPP3CB, SLC12A2, SURF4, ARPC1A, SYN2, PRELP, BKGD, OPALIN, RPN1, CADPS, SYT7, TOMM20, CNDP2, NIT2, FMNL2, MARK4, GAA, FLOT2, INPP4A, DBN1, FLOT1, HRAS, COQ5, ROGDI, HDGF, AP2A1, CUL3, SCG3, ABI1, NEFH, CLASP2, SIRPA, FLNA, IDH1, DNM1L, ATOX1, AGK, SYNJ1, LIN7A, GSN, MAG, TPP2, LMNB2, SEPTIN3, SH3GL3, PSMC1, RPL30, NELL2, CNRIP1, ATP13A1, PALM, MT3, MAPRE3, TAGLN, PGM1, FEN1, SLC44A1, CCK, PACS1, RDX, GDAP1, EEF2, CRACDL, TNC, CA2, PARP1, DMWD, FN3K, NDRG1, GABBR2, MAPK3, CRYL1, CHL1, GNB5, STXBP3, SRC, APOE, VPS35, TMT1A, HSPA4, CNTN2, FGF1, DMXL2, CHGB, PSMB5, NPM1, H4C2, COX20, PTPRN, AMPD3, PACSIN1, CPNE5, WASHC5, AP3B2, SH3BGRL3, SLC25A13, GRIA4, PRKCG, MT-CYB, UBA6, HDHD2, NUMBL, PLIN3, ATG4B, PPT1, ACO1, SORBS1, DLG2, MAP6, IDH3G, PABPC1, GPD1, COA6, HIP1R, ATP6V0A1, TPR, LLGL1, CPQ, ACTN2, MAP4, MAP2K1, PSMD9, GGA1, ARHGAP35, OLFM1, COPS4, LAMA2, PDPK1, LASP1, FTH1, SLC17A7, PCLO, MSN, CTBP1, NTM, GCLC, UBE2V1, DPYSL3, VAT1L, GABRA3, EPB41L1, SNAP91, PRKAR2B, MYO18A, COTL1, CYB5R2, MACROD2, DCAF7, VAPB, APMAP, NRXN3, CDKL5, CARNS1, SYNPO, PMVK, VGF, UBQLN4, CEP170B, FSD1L, ABI2, MYLK, NPTN, FXYD6, GPRIN1, DDX6, PGK1, KIAA0513, COMT, RAB3A, ARFGAP1, IAH1, APOD, PIP4K2A, DYNC1I2, PSMD4, SDSL, LAMC1, SH3GLB2, DDX3X, MPP1, UCHL1, FERMT2, PSMA2, CADM3, ACAA2, BAIAP2, PPP1R9B, GNG2, PRRT2, SLC6A17, NSF, ASPA, CSRP1, ATP6V1G2, CAMK2A, AHSA1, NECAP1, CNP, QDPR, TRAPPC10, PRRT3, IQGAP1, PAK1, TTLL12, CAMKV, FLNB, SNCG, RBP1, FBXL16, PLCD1, ABCA2, MYADM, RPS12, COPS6, LZTS3, BCAS1, MCRIP1, ARPC2, OSTF1, GNAO1, RAP1GAP2, CIT, CRMP1, ABLIM2, ZYG11B, PLEKHB1, CTNND2, PRKCD, SERPINB6, LGI1, HADHA, HK1, ADSS2, EHD3, ABL2, NANS, SEPTIN4, MVD, AJM1, NCAM1, PHACTR1, INA, PLS3, CD99L2, TOMM70, AIFM3, PLD3, GLTP, NAXE, DKK3, CLTB, RPH3A, KIF5B, IARS2, IQSEC2, EXOC5, ERLIN2, ATP6V1A, ARPC3, HEBP1, CNN3, AP2B1, TLN1, LYRM7, EEF1D, COL1A2, NECAB2, KARS1, RAB11FIP5, KCNA2, PMP2, TAGLN2, VPS29, HSPA1B, SORBS2, SDHA, ME3, LGALSL, RPL10A, GRIA2, AGL, MADD, STK39, ARHGEF9, SYNGR3, AP2A2, PFAS, SCARB2, PRKAR1A, KCNQ2, HNRNPM, NPTXR, ITPKA, TNR, BANF1, ATL1, SH3GL2, SYT1

Column: CTM2-15-e70449-s002.xlsx-Table_S16-Unnamed_133
Genes (122): NPTX2, DDB1, PCBP2, FEN1, IQSEC2, QPRT, SLC6A7, ATP6V0C, PCBP3, HNRNPU, FN3KRP, WASHC5, RAB7A, LSAMP, COQ8A, KRAS, IMPA1, KALRN, TPPP3, LONP1, CD99, SLC4A8, NTNG2, PHYHIPL, ADCY9, ZC2HC1A, SEPTIN5, MGLL, GABRA2, PPID, PRKRA, ERP29, SRR, SNRPD2, HEBP1, GRK2, LONRF2, CDK14, CSPG5, CAMKK2, RPL36, CTSD, ARHGAP44, DIRAS1, PHACTR1, BLMH, GNAI2, CRABP1, RPL21, KHSRP, EXOC6B, ERH, SOD1, STK39, AGK, HLA-B, COX7B, GUCY1A1, NAPRT, PLCB1, ITPR1, CTTN, CDH13, STX8, NCLN, SFXN3, NGEF, CNTNAP2, BCKDK, HNRNPR, YLPM1, LPP, TP53BP1, GDPD1, HAPLN4, RPL3, LIMS1, COQ5, IGSF8, UBA2, CACNA2D1, SNU13, PPP1R1B, COPG2, MCRIP1, HOPX, RPL17, RPL30, ACTN2, MT-ND4, RABGAP1, RTCB, GFM1, ANXA11, SRSF1, RPL27, RAB35, FAHD2A, CMAS, CRAT, PDK1, RANGAP1, RPLP0, OXSR1, ACADVL, PEBP1, CARS1, PKP4, EEA1, APBB1, BRINP1, ZYG11B, MACROH2A2, PTGDS, PIP5K1C, RASGRF2, USP9X, IST1, SLC24A2, ISOC1, RAB2B, RLBP1

Column: CTM2-15-e70449-s002.xlsx-Table_S16-Unnamed_140
Genes (200): NUCKS1, HIBADH, CNTN2, PLPP3, MAPK1, QPRT, FLNC, BSN, BANF1, RAPGEF4, PAFAH1B2, PTPRN, AP2A2, ACTN4, PSMC2, HSPBP1, CNDP2, SYN2, SARS1, ANKH, CKMT1B, KARS1, COMT, ROGDI, CASKIN1, COL1A2, SSBP1, ANLN, CPE, FRMD4A, ITPKA, CNRIP1, NFU1, VAT1L, PLS3, PLEKHB1, RPL4, RAB6B, SNCG, CLTB, COTL1, PADI2, AMPH, WDR11, ACADVL, PAK1, PRKAR1A, SH3GLB2, CMAS, IQSEC2, TPPP3, RNPEP, SIRT2, SEPTIN11, C1R, SH3GL3, MPP2, FAM171A2, TST, PLIN4, SLC12A2, MRPS6, PRRT1, CCAR2, COPG1, ATP5F1D, NECAP1, SNCA, COPS6, HOPX, MFF, ITGAV, USP9X, SPR, MAP2K1, NME1, UBE3A, H3-7, CDC42EP1, HINT1, RPL13A, PNMA8B, SEPTIN4, HADHA, AP3B2, PSMA1, IQSEC1, STAT1, GPRIN1, TMEM126A, RPS20, FXR2, RO60, NUTF2, VAPA, NUDCD3, BTN2A1, OPLAH, MBOAT7, CIT, KIAA0513, GRHPR, STUB1, NDUFA9, ANKMY2, SLC17A7, TTC1, TPI1, LONP1, SLC4A8, RPLP0, WDFY1, SYN1, SNRPD2, HERC1, DYNC1H1, CNTNAP2, FNTA, NUMA1, PC, NRXN3, UGGT1, WASHC5, ABLIM2, CARS1, SH3GL2, CPNE6, SEPTIN2, ACTL6B, ELMO1, CAMKK1, RCN2, GNAI3, LLGL1, CLDN11, ABCF2, PCBP3, MATR3, CNP, ACAA2, ENAH, COX5A, APBB1, SNAPIN, MGRN1, SCG3, NPTX1, PSMB2, STOM, MT-ND4, PLCD1, HEBP2, PLPBP, CADM2, EEF1A2, PALM, RIN1, PCBP2, NHERF1, JMJD7, PAM16, MRPL4, SLC44A1, ATP6V1A, TFRC, GNA13, PHF24, MOG, SHANK3, CRABP1, NAPA, STK39, MBP, FEN1, HMOX2, CRMP1, ATP6V1H, PCDH1, DDX3X, USP32, H2AC6, DNM3, VGF, IDH2, PIP4K2A, BRK1, HYCC2, RAP1GDS1, PMM1, SLC24A2, PIP4P2, KRAS, CDH13, PHGDH, MAPK3, HPCA, LAMTOR2, TIMCC, ATG4B, LSM3

Column: CTM2-15-e70449-s002.xlsx-Table_S16-Unnamed_147
Genes (256): PSMC1, IDH1, CAMKV, PCSK1N, BCAS3, TRAPPC10, ATP2B3, SEPTIN11, ATP5F1D, NCAM2, CD47, VAT1L, SIRT2, BAIAP2, DARS1, ABHD14B, HMGA1, CAMK1D, PACSIN1, EIF3B, STX16, ACTR3B, FEN1, DGLUCY, GPM6A, RPLP0, ABCF3, ERMN, ENPP6, HSPG2, COPA, PGK1, PADI2, PRMT5, VPS52, DDT, TPPP3, FNTA, PI4KA, MAG, GPRIN1, PRDX1, CRACDL, ATP8A1, LY6H, ARPC2, ACTN1, THY1, NLGN2, SELENBP1, SNX1, PEPD, GRHPR, ALAD, RPL21, GUK1, ALDH3A2, PPP1CC, RPS8, NECTIN1, ADAM23, RBP1, WDR45, ALDH1L1, PAK3, QKI, TKT, SLC30A3, CNP, DLG4, HSPA5, PC, NPTX1, C1R, MYO1D, PCLO, L1CAM, PCDH1, ARPP19, SEPTIN4, DMXL2, PSMA2, NUMBL, CRK, NLN, HAPLN4, ATP6V0A1, HEBP2, PIP4K2A, RDX, BASP1, PSPC1, ISOC1, CNTN2, ALDH7A1, TRAPPC8, STX1A, SRPK2, LGI1, TJP2, CKB, RAB1B, CSPG5, BCAS1, FGF1, SLC7A5, SYN1, RAB12, RPL12, RAB6B, KRAS, LANCL2, CDC50A, HADHA, MBOAT7, TBC1D13, PGM1, NGEF, FLOT1, PLXNA1, NHERF1, TUBAL3, FBXL20, PDIA4, CLTB, PRKCA, PTPRZ1, CAMK2A, PRKAR2B, SNCG, PLCD1, POLR2B, GALE, ALDOC, PAK1, CBR1, EPB41L2, RETREG3, ANLN, RAPGEF2, FLOT2, SERPINI1, PGM2L1, CADM1, SYNPO, TIAL1, TRMT112, NEFL, CSRP1, DYNC1LI2, SYNGR1, IQSEC2, VPS35, ROGDI, HAPLN1, SLC44A1, GSTZ1, HSPA4L, TNC, RAP2B, MPP1, DPP6, GRIA2, NCLN, ACAA2, MAT2B, ATP6V1A, PCCB, WDR44, NCKAP1, CADM3, PMP2, DDX3X, SLC4A8, CPSF7, HTRA1, RFTN2, CHGB, SH3GL3, KIAA1671, ICAM5, INA, RPL30, RIN1, RALA, SNRPD2, TAGLN2, CTBP1, VCAN, ACAN, NID2, SYT7, FLNB, S100A16, SLC60A1, KYAT3, PHGDH, EEF1D, NCAM1, LETM1, SLC25A22, DIABLO, OSBP, PPP1R9B, SEPTIN3, VPS4A, PREPL, CRYL1, TIMM29, SNTA1, CAMK2D, LRRC4B, SYNGR3, CPNE6, MEMO1, SNAP91, SLC1A4, CRYAB, RRAS, TTC1, MBP, MAP2, HAPLN2, NUCB1, SHANK3, BSN, GSN, AGRN, MAPK3, ATL1, GFAP, PRDX6, CNDP2, LAMP5, PHF24, RNF7, ARL8A, RPS26, PARP1, LRRTM4, UBXN1, GPD1L, DPP10, AP2M1, MANF, PHKA1, ADD2, TST, SYN2, NEFH, TMEM70, CLCN6, ATP2B4, SLC4A1, CIT, MYH10

Column: CTM2-15-e70449-s002.xlsx-Table_S16-Unnamed_154
Genes (332): AARS1, OAT, AHCY, SRSF1, PNPO, KATNAL1, NPC2, ATP1A3, RPS29, PEX5L, CAMK2D, DNM1, MCTS1, PAK1, BSN, NPTX1, SORBS2, BCAS1, COTL1, HTT, ATP5F1A, PPIF, CSRP1, JPT1, ATP6V0D1, NUMBL, PRKAA2, ASPH, NQO2, C2CD4C, ALDH1L1, LRRC57, RPL7, FBXO41, PSMA2, NEFM, LASP1, AP3D1, ENO2, ARHGAP1, MAL2, FLOT2, VCAN, GIT1, CDC50A, PC, PSD3, CDH2, PHACTR1, NDUFV1, PSMD8, FN3K, DPYSL4, DLGAP1, STRIP1, ITSN1, INA, NBEA, ATP8A1, IQGAP1, DPYSL3, MVD, CRTC1, ANK2, CPLX2, JAM3, PHAF1, RAP1GAP2, MAP1S, LGALS1, PPP3CC, NEFH, HAPLN4, GPD1L, REEP1, CRYM, FRY, RPL30, ATP5F1C, SCAMP1, CALB2, SLC8A1, AP2A2, DGKB, PTBP1, MRPL13, CAPN1, TOM1L2, SLC30A3, UQCRC1, HSD17B4, LSAMP, TF, ATP5F1B, MADD, CHGB, RBP1, LRBA, NDUFC2, BRINP2, CPE, CALR, CEP170B, CAMKK1, TIAL1, CPT1A, HNRNPU, ATP1B1, CRIP2, KCNA2, ASS1, PPP1R21, NARS1, HNRNPM, ALB, PLP1, PLEKHO2, TPP2, SKIC3, JPT2, SEC62, PFKM, MPP1, STX1A, GLTP, CRMP1, NAE1, CSPG5, SYN1, ANLN, CAMK2A, MPDU1, PPP1R1B, PICALM, CNTN2, HADHA, SCG3, CNBP, SLC8A2, DNAJA2, HSPE1, NEFL, RAPGEF4, DRG1, PSMC5, SNX4, FTH1, SPACA1, ACAN, LETM1, GPD1, CCDC124, SLC1A4, HNRNPK, HADHB, ACADVL, PRUNE2, ACBD3, XPO7, RGN, DLG2, LAMTOR1, WASF1, DYNC1H1, CORO2B, NECAB2, EPB41L3, PVALB, CARNS1, DDX6, NECTIN1, YARS1, DST, PHF24, CAMKV, GPRIN1, TARS3, NPTXR, HNRNPF, LDHA, SLC25A6, BASP1, L1CAM, CPNE5, DPP6, ATP1B2, NDUFAF3, OSBP, MPP2, OPCML, CLTB, PDE1A, CD47, SHANK3, ANXA6, CTBP1, SYN2, ACTL6B, ATP5MJ, CTNNA2, CA4, MAT2A, CADM1, CYFIP2, PSMB4, MARCKS, SFXN3, AHCYL1, ACYP2, SELENOW, NDUFV3, RYR2, NECAP1, PFKL, ECH1, CNKSR3, MAPRE1, SCCPDH, CDH13, AGAP2, SNAP25, TCEAL6, PDE2A, DSTN, EEF1D, STRN3, CHGA, ENPP6, AKR1C2, GABRG2, HPCAL4, TNPO3, DCXR, WDR7, TSLIG3B, PACSIN1, ALDOC, CHL1, HAPLN2, FKBP5, LZTFL1, CAMK4, RIMOC1, TLN2, CNTFR, DNAJB2, FAHD1, MECR, PSIP1, NUDT21, NAPG, LANCL1, PRR36, GNA11, CADM4, ISOC1, HSPA4L, DIP2B, CORO1A, ATP6V0A1, PBLD, LGI4, HAPLN1, CFL2, BTN3A3, VAT1L, ARPC4, HSPA12A, DMXL2, PGD, PDXP, YWHAH, NIPSNAP1, AARSD1, GLRX, DBI, PTPRN, ELP3, SCN1B, SH3GL3, PPM1A, PEPD, ERMN, LIN7A, GAPDH, KIF21A, PGM1, ARFIP1, ADGRL3, LY6H, TCP1, PAFAH1B3, PMP2, TFAM, SLC25A5, MFSD6, IQSEC1, UROD, PCLO, DGKA, LINGO1, OPA1, C2CD5, ADAM23, NRXN3, SIRT2, MAP1B, H1-2, EEF1B2, CSDE1, SEPTIN4, APP, ACTR3B, ALDH2, SYT2, PRKAR2B, TPT1, SEPTIN5, LGI3, TNC, RRAS, ACLY, FMN2, PCDH1, EFEMP1, GLUL, CKB, ICAM5, LDHB, HPCA, GNG4, PSPC1

Column: CTM2-15-e70449-s002.xlsx-Table_S16-Unnamed_161
Genes (170): ADAM23, GPRIN1, MAL2, CRAT, RIN1, WASF1, ALDH2, MARCKS, MAOB, VTN, FLOT2, TRIO, SRSF1, GPD1L, MECR, NDUFA7, TCEAL6, RTN4RL2, HAX1, NEFL, DAG1, CTSD, TARS3, MCAM, CMAS, HSPBP1, HSPA4, NEFH, ATP6V0A1, TMX3, SEPTIN9, PDXP, NTM, YARS1, CRYM, XRCC6, ICAM5, GIT1, RPL24, PC, ATPAF1, MPDU1, CRTC1, MAPK1, CAMK2D, ABI2, NQO2, MPP2, PMP2, PRKAA2, CRMP1, CA4, PHACTR1, GOT1, CADPS, NAPG, NDUFS8, TP53I11, SPRYD7, DTNA, DPYSL3, TLN2, SMIM12, PFKL, SGPL1, CORO2B, UQCRFS1, GNAS, FN1, AP3S2, DGLUCY, PEX5L, GNPDA2, SLC30A3, UNC5A, NARS1, MECP2, ATP8B3, HNRNPM, PTPRN, ECHS1, TIMCC, FTH1, RAB27B, FN3K, CSPG5, NDUFV3, HSPA12A, SLC6A17, OGA, UQCRC1, HAPLN4, IDE, TSLIG3B, PANX1, PLPP3, TFAM, MAP1B, PAFAH1B3, ELP3, ABHD14B, PVALB, ACAN, NDUFC2, H1-2, NEFM, ACYP1, LGALS1, AGAP2, DOCK4, AK2, ETFA, FH, SAR1B, NUAK1, ACADVL, RAP1GAP2, NUMBL, MAP2, OGDHL, RCN2, PRXL2A, MTMR12, UROD, DDAH1, ACO2, ILF2, LARS1, MRPS23, DGKA, HDAC2, ACYP2, NPTXR, LARP6, ACTN2, KCNAB2, SLC8A1, NAPEPLD, AKR1C2, RASAL2, PDIA3, NUCB1, MTARC2, SHMT2, ANXA6, ATP8A1, APP, EFHD1, CAMKV, ATP6V0D1, VPS26A, SPARCL1, CHGB, CDH13, CALB2, LMNB2, MRPS26, PRDX6, PSMC1, LINGO1, SLC25A22, PRKAR2B, PSIP1, STX1A, OGDH, CAPN1, KHSRP, NDUFA8, FKBP2, GOLPH3

Column: CTM2-15-e70449-s002.xlsx-Table_S16-Unnamed_168
Genes (155): UNC5A, H2BC7, PRXL2A, HNRNPK, TBC1D24, TINAGL1, ZDHHC5, PPM1A, CARM1, SDHD, LETM1, TARS3, CADPS, NUDT21, VPS13D, UBA5, PSPH, PAFAH1B3, SAMM50, RABL6, SLC4A1, STXBP5, NADK2, MRPS26, SLC25A4, ADIRF, ETF1, COL1A1, ARPC5, NECAB2, CRMP1, VGF, ATP2A2, RBM39, CAPN1, PSPC1, ABHD14B, TFAM, SRSF1, LSAMP, NEFH, NECTIN1, XRCC6, NEFM, DLG2, PARK7, TSLIG3B, WASL, MTMR12, CALB2, SEC23IP, SCLY, CD99L2, NDUFAF3, PSIP1, ERMP1, PDE2A, SAR1B, PHKA1, USP32, CAB39, PGAM1, CDH13, DIS3L2, PURB, PLCL1, AGAP2, ATG4B, PPP1R1A, PIP4K2C, MAPK1, CNTNAP2, CACNA2D2, ENO1, CDC50A, TBC1D15, CPT1A, BLTP3A, DAGLB, CAMK2D, GGCT, MAP1B, CCDC6, AIFM3, GSTZ1, ELMO2, CSTF2, GRB2, DGKG, SHANK1, PFDN4, SAA1, ACADVL, MYCBP2, CAMKV, SORBS2, HNRNPM, CBL, CCAR1, MIA3, CAMSAP1, NUCLEOLIN, TNIK, LGALS1, TMEM43, SAR1A, SBDS, RAP1GAP2, TPR, TBC1D13, ESYT1, CTSD, PPM1B, KIF3A, TRIM46, VTI1B, VAT1L, DNM1, NUAK1, FDX2, PTPRN, PCP4L1, MECP2, MT-ND2, SF3B3, SCN2A, CEND1, HNRNPD, ATP6V0D1, MPP2, PHYHIPL, RFK, PRKAR2B, TMEM65, HSPG2, MTX3, RPL27A, GAS2L1, HNRNPUL2, MECR, HAPLN4, NDUFB1, RANBP9, ALDH2, OGDH, CAB39L, KCND3, CMAS, NDRG1, DNM2, PDXP, NPTXR, ICAM5, RABGEF1, RABGGTB

Column: CTM2-15-e70449-s002.xlsx-Table_S16-Unnamed_175
Genes (106): GGCT, PGAM1, ADGRL1, PGM1, ENO1, LHPP, CRYM, DEK, ITPKA, RPS2, CRACDL, BSG, SCN2A, HBA2, VTI1B, NECAB2, RPS21, GLUL, USP14, MIF, ERP29, VPS13D, MVD, EHD4, HNRNPK, ZDHHC5, NDUFAF4, NDUFA12, ASAP1, C12orf57, MX1, NENF, AGAP2, COPS3, RFTN1, CAT, ANXA5, SORL1, PPP1R14C, POR, MPV17, SNX30, OLFM1, PC, NUCLEOLIN, NDUFB6, CLUH, TARS3, HEBP2, RIDA, YKT6, PSMD1, HYOU1, TCEAL6, RELCH, TOLLIP, RAB8B, RPL27A, EPN1, CCDC93, PDAP1, MICOS13, SNCA, STRN, APEH, GSK3A, NECTIN1, HADHB, ARPC1B, STAMBP, SUCLA2, ACO2, LUC7L2, MRPS23, GABBR1, ALS2, PTPMT1, ROGDI, EPHA4, ARHGAP26, H3-7, LRRTM4, ACTN2, CASTOR2, TBC1D15, SSB, FKBP5, PCBP1, MARCKS, FRRS1L, RIMOC1, GRIA1, NRCAM, FLOT1, CSNK2A2, RAB5B, AQP4, SUPT16H, ALG2, TSC22D1, ACAA2, KIF2A, MRPL13, CAMSAP3, COPS4, ADGRG1

Column: CTM2-15-e70449-s002.xlsx-Table_S16-Unnamed_182
Genes (58): SHISA7, NPTXR, VAT1L, ROGDI, VTN, TFAM, ATXN2L, ATG4B, ATP6V0D1, CNTNAP1, CLDND1, RAB10, EPB41L3, RAP2B, PSAP, NUMBL, CADM2, SERPINI1, STK32C, GPRIN1, LGI4, CAMKV, CNTN2, MRPL13, GMPR2, STXBP5, FAM171A2, PLCL1, TARS3, OGA, PA2G4, RBM14, RIMOC1, SLC6A17, DDAH2, VPS35, PHYHIP, RAB8B, NQO2, CMAS, PSMF1, ITGB2, CSPG5, MRPL37, CRK, H1-2, ALDH16A1, ADAM10, PFAS, SH3GLB1, RPL27A, PTBP2, BTN3A3, CAMKK1, CRMP1, NUBP2, SULT1A1, HSPA8

Column: CTM2-15-e70449-s002.xlsx-Table_S16-Unnamed_189
Genes (139): FMNL2, KHSRP, COMMD3, RAB22A, BCAP29, MPP2, ANKRD28, ACO2, PSMD3, TSPAN15, VPS13D, TNC, WIPF3, SPTBN2, NUP93, C12orf57, PSMA4, GIT1, GUCY1A2, AP2A2, AIFM1, BSG, ABLIM2, ECH1, NAPB, LGI4, ACAT1, LRRC20, ARFGAP1, CKAP5, SHANK2, CAST, TPPP, GSPT1, AGT, HPX, AHSA1, ABHD6, ALDH4A1, WARS1, VCAN, PREP, PRKCSH, SFXN3, RAB6A, GGCT, PRPSAP1, ALB, TARS3, SDHD, CAMKK1, CLINT1, SPP1, ORM1, MMS19, HSP90AB1, CAVIN2, ADSS2, ATP5PD, TAB1, RACK1, RPA3, ARHGAP26, OPA1, PARK7, DYNC1I2, FAM234B, DRG1, AGO2, PPP1R14A, NQO2, CAMKV, NRXN3, PSMB5, TUBB3, SRM, WASF3, RIMOC1, ERLIN2, VPS50, ADAM10, NDUFA12, PFAS, NUAK1, MTMR12, HNRNPD, IDH3A, PLCL1, SLC6A17, OXCT1, HYCC2, FIG4, PALM, JPT1, LSAMP, GNL1, MRPS23, NECAB2, NUDT16, LRPAP1, NEFM, MT-ND2, UBXN4, RAB1B, IQSEC1, RTRAF, ELMO2, ADAM22, FABP7, C3, TINAGL1, NME3, GRIN1, RPL27A, MVD, GRM1, NPEPL1, EFEMP1, GSDME, NDRG1, LMAN2, SCN2A, KCNAB2, PCBP1, DRAP1, ZDHHC5, SNRPC, NTM, SNX2, HSD17B12, ABI2, PRKAR2B, CC2D1A, CRMP1, RBM14, SSB, AQP4, TOM1, NIPSNAP3A

Column: CTM2-15-e70449-s002.xlsx-Table_S16-Unnamed_196
Genes (479): RAB3D, L1CAM, ATP6V1E1, RPS6, CRMP1, SYNGAP1, DBNL, CAMK4, TJP2, SLC2A13, SFXN3, PACS1, CEP170B, DDX39B, SLC17A7, ALDH2, PLXNA1, NCAM1, CDC42, STX1A, NRXN2, PTK2B, SGSM1, CDC50A, KIAA0513, HSDL2, RTCA, HNRNPU, HNRNPH1, ASPA, ALDH7A1, MPP1, ADAM22, CALR, MECP2, PANK4, XRCC6, NDRG1, PTGR2, PPP1R9B, CNTN2, HNRNPUL2, H3-3A, NEFM, OXCT1, PFKL, HSPB6, VDAC1, PTPRN, CRACDL, NEFH, ALDOA, ANXA1, TSLIG3B, GPRIN1, PYGB, UBE2Q1, NUMBL, RPS7, PRKDC, NRXN1, PRKAA2, ENOPH1, SCAMP1, DEK, MVD, ARL6, ANLN, DMTN, MARCKS, ALDH1A1, SIRT2, ABHD11, GLTP, LY6H, PCLO, ADRM1, UBA3, TSPAN15, EEF1A1, HAPLN4, NINJ2, CPLX2, H1-4, TTC7B, AP1S1, HDGF, DLG2, ARHGAP1, GNB1, VAT1L, CYB5R2, GDA, PLS3, ATP2B4, NIT2, CAB39, ACAN, SCN2A, SEPTIN4, PMP2, RAP2A, CRIP2, UBE2V2, TPP2, MSN, ANK2, MRAS, ACYP2, CCDC6, ANXA5, NECAB1, RTN1, SNCA, HNRNPA2B1, HNRNPL, ADAM23, CARNS1, GIT1, UCHL1, LAMTOR5, GSDME, CYFIP1, KCNA2, GNB2, CHMP3, UBXN1, AP2A1, SEPTIN5, MYLK, PPP1R1B, SH3GLB2, TAGLN2, QKI, SIRPA, SCG3, SH3GL2, ICAM5, SYNPO, PLEKHB1, FABP3, ENPP6, KIF5B, USP7, FAF1, AGPAT1, ACTN2, DNAJA2, HNRNPM, ME3, RPS21, PRPF8, SRSF1, GANAB, VPS26A, DKK3, RPS9, LAMB2, TUBB, VGF, TLN2, BSDC1, PSMD8, QDPR, MYH14, ABR, DDX17, HPCA, PKM, ARHGEF7, MINK1, SLC20A2, PDK3, DLGAP3, SYN1, STX7, WASF3, RAP1GAP2, GDAP1, SRGAP2, PEX5L, HK1, AP3D1, SYNGR3, RAB1A, GNG2, LIN7C, SLC25A25, PSD3, PDE2A, ATP6V1H, RTN4RL2, COA6, RUVBL1, BSN, SHANK3, DNAJB2, HABP4, ALDH1L1, ACAD9, TLN1, GAB1, CA4, NDRG3, PADI2, FABP7, CRTC1, LINGO1, MAP7D1, SNCG, NIPSNAP3B, CAPN1, GNG4, PALM, NEFL, HSP90AA1, GATD3, STXBP5, ERLIN2, GSN, RIMS3, SLC25A22, TCEAL5, ARFGAP1, OPA1, DMXL2, SV2B, EPB41L2, APMAP, AMPH, SRM, HAPLN2, SSB, RALGAPA1, CC2D1A, EFR3B, RAP1GAP, DYNLL2, SYT1, SLC30A3, CLTA, SORL1, VAPB, PREP, GSTO1, PCP4, PRRT2, SPR, SYNJ1, AP2A2, MAP2, DNM1, PCSK1N, RPS13, SUCLG2, ACTR3B, CPPED1, TBC1D15, GRHPR, CPE, DGKB, ATP8A1, CPNE5, MACROH2A1, RTRAF, IQSEC1, PCDH1, GFUS, NUDT16, AP2B1, ATP8B3, H4C2, MARK2, NDUFS3, ATP6V0A1, ACLY, SYNGR1, VPS35, HID1, TBC1D24, WASF1, PPIL3, SLC25A5, GGT7, GAA, MYH9, INPP4A, DPP10, OSBPL1A, HYOU1, HMOX2, ABI2, GNAO1, CA2, SUB1, SNRNP200, AP3B2, MTFR1L, PGK1, CYB5R1, XRCC5, OLA1, MBLAC2, NUDT5, HNRNPK, ERMN, CACNA2D1, RPL4, CD47, GUCY1A2, SLC1A4, SYN2, KHDRBS1, DLG3, HEBP1, GOT2, BLOC1S2, CHL1, TMLHE, BAIAP2, GDAP1L1, AK5, RPL12, HSPA2, SNX12, CSPG5, CIT, PRKACA, HADHA, NACA, JPT1, SEPTIN9, ARFGEF3, ADSS2, TXN, SHC3, EIF4A2, ILF2, NUCLEOLIN, NSF, TST, OPCML, CORO1A, FN3K, SEPTIN2, NRXN3, RAB3C, NCOA7, DHX9, ACACA, EEF1D, BCAS1, FKBP3, PAK1, MAL2, RPS3, RABL6, LASP1, CRIP1, MYH11, DGLUCY, FTH1, MYEF2, GDI2, ATL1, FMNL2, MRPL13, ACO1, RAB3A, IQGAP1, PDXP, MYO1D, DDX3X, DYNC1I1, CRYM, P2RX7, BABAM2, ME1, CAMKV, TOMM70, CORO2A, PHF24, RAB12, MRPS23, VPS26B, LGI3, GCLC, FXYD6, PHACTR1, AGAP2, NPTXR, PABPC1, RAB4B, LANCL1, ACAA2, FTL, ARHGAP35, NUCKS1, PFAS, ASS1, PACSIN1, CMPK1, SNX1, PLEKHO2, PVALB, DPYSL3, PRKAR2B, CADM3, SH3GL3, CAMK2D, DGKA, ABHD10, NECTIN1, TPM1, ELMO1, NCAN, CLIC4, PLP1, INA, HIBADH, BCAT1, WDR7, SHANK2, SLC8A2, AQP4, PAFAH1B3, APOE, PIP4K2A, ACAA1, CARMIL2, MAPK1, PPP3CB, NPTX1, COMTD1, DBT, CRYAB, DPP6, NRCAM, SYN3, SNAP91, CFL2, MAPK3, HRAS, ACSS1, ITGB2, SRP68, FERMT2, ANXA2, NRN1, FARSB, TFAM, NECAB2, AGAP3, ATP6V0D1, MAG, ANXA6, GRIPAP1, ALB, SAR1A, COTL1, PRR36, MPP2, FUS, ASAH1, KCNAB2, SLC6A17, TPRG1L, MPV17, PRKCG, TARS3, AK4, EIF5, MLST8, CHGB, DYNC1I2, NT5DC3, DCXR, CNP, TNPO3

Column: CTM2-15-e70449-s002.xlsx-Table_S16-Unnamed_203
Genes (451): NDUFA6, HPCA, JPT1, TBC1D24, PPP1R9B, SEPTIN11, DPP10, NUCB1, ATP6V1A, CPE, TMED2, CSRP1, PLEKHB1, TMT1A, MRPS26, MYO1D, ACLY, NIT2, PSMD4, CAMK2D, RPLP0, FLNB, SLC1A4, MAPK3, MICOS13, TAGLN2, HSPA4, VAT1L, SH3GL2, GPD1L, TF, MAPK1, ASPA, GSTZ1, LASP1, DLG4, PDXP, PRRT2, SYNRG, MADD, SYNGAP1, CHGB, SYNGR3, PSD3, MECP2, PHACTR1, CRIP2, TOMM40, PPP3CB, HK1, PMP2, PTMA, CIT, PTGFRN, CDH10, IQSEC2, YWHAH, SCO1, VPS26B, CAMK4, ANK2, DNM1, ALAD, LY6H, DMXL2, NCAM1, FARSB, MACROD2, ACTN2, CAPN1, RPN1, PARVA, MYH11, ENPP6, PGM1, NSF, FERMT2, FARSA, NEFM, TTLL12, MPP1, OPA1, GAA, LIN7C, ADAM10, RAB3C, APBA1, CD99L2, AGRN, ATP2B4, FXYD6, GCLC, MACROH2A1, PADI2, BOLA2B, CRMP1, SEPTIN5, ATP8B3, LRRC7, WDR7, ABCA2, PRKCG, PMM1, MYH14, SLC30A3, H1-4, OSBPL1A, SCG3, BCAS1, SLC8A2, CNRIP1, PSMC1, ME3, NARS1, SYN3, AP2A1, PACS1, MVP, ACBD7, FASN, CRACDL, LMNA, AP2B1, UBE2V1, CNDP2, ARPC4, VGF, MSN, CYFIP1, SLC17A7, PLCD1, KARS1, STX1A, CAPN2, SPRYD7, AIFM3, SHANK2, BSG, ACYP2, L1CAM, INF2, LRRC57, PPM1H, CEP170B, NECAP1, SV2A, ITPKA, COPS4, INA, DMTN, PRKAR1A, ANXA6, SNCG, GIT1, ARHGEF7, CYB5R2, KIF5B, HEBP1, GSDME, DBT, NAXE, NPTX1, STX12, HDHD2, SELENOW, AHSA1, CCK, GDA, SIRT2, MARCKS, VPS35, RAP2B, SH3BGRL3, AK4, CRYAB, AQP4, ACAA1, ATP1B2, ACSL6, UBQLN1, SLC6A17, SNCA, AP3B2, SNX12, PSMA4, SLC25A13, SH3GLB2, H4C2, ARCN1, PRKAR2B, AP3D1, DLG3, MAL2, HYOU1, KCNAB2, NUDT5, PTPRN, ATP6V0D1, SEPTIN4, ATP6V1B2, CLASP2, CORO1A, EEF1D, MAP6, NRXN3, CRYL1, ATG4B, ADAM22, PRRT3, SLC25A1, C2CD4C, EIF3I, DLST, CRYM, CUL1, AGAP2, TALDO1, FABP3, SYNPO, NEFH, COASY, DYNC1I2, LIN7A, LPCAT1, CPPED1, CRTC1, CA2, PALM, NEFL, FABP7, AIFM1, MAG, PDE1B, CYFIP2, NPTXR, DPP6, MAP2, ARHGAP1, CP, GPRIN1, DDX3X, CARNS1, PSMB5, GABRG2, PITHD1, ERMN, MINK1, SNAP91, H2AX, ATP8A1, ACTN1, TOMM70, TSPAN15, QKI, ARHGAP35, PCDH1, MVD, ANLN, NPC2, NCS1, SYNJ1, BSN, NTM, BLOC1S2, SGPL1, LANCL1, UCHL1, MYL6B, AIP, STXBP5, PFAS, HGS, IQSEC1, SYN1, BKGD, PRKCD, CHL1, EFEMP1, MAP4, RUVBL1, EPB41L2, SGIP1, CA4, ADSS2, CD9, ACAN, MBP, ADGRL1, AKAP5, EHD3, IPO7, LCP1, COQ3, TLN1, EEF2, ABI2, BTN3A3, MRPS23, SEPTIN3, SH3GL3, RIMS3, PIP4K2A, DNM1L, IQGAP1, ARFGAP1, XRCC5, PCSK1N, FN3K, BASP1, SIRPA, MAPRE3, CCDC6, C8orf82, UBA6, RBP1, SORL1, AP2A2, ERMP1, C3, DYNC1I1, ANXA5, ALB, ACTR3B, OPCML, ITSN1, CTBP1, CLIC4, ADAM23, AGL, PACSIN1, DDX39B, CELF2, KCNA2, EFTUD2, RPS9, AP2M1, PAK1, HSPA2, GNAO1, TMEM263, MOG, SLC25A22, BAIAP2, ALDH1A1, HADHA, CNTN2, ERLIN2, LGI3, ITGA6, DHX9, SERPINB6, MAP1B, CNP, PHF24, RAB3A, AMPH, SORBS2, BIN1, MT-ND2, OPALIN, CBR1, SYT11, NECAB1, DGKB, MARK2, APEH, NDRG1, FSD1L, RAB11FIP5, SFXN3, NECAB2, ATP6V0A1, STX7, CAMKV, CAMKK2, EIF4G1, FGF1, NELL2, GNG2, VCAN, DARS2, PLXNA1, VAT1, WDFY1, FBXL16, GUK1, SLC44A1, SLC27A1, PDE2A, RPS24, PARK7, WASF3, TNR, ACO1, APMAP, TNC, RPS3, NUMBL, ERLEC1, MYO6, RAP1GAP2, RIDA, CAMK2A, HAPLN2, PLS3, FLNA, AARS1, CPNE5, CPLX2, COPA, TLN2, SYN2, IAH1, SORBS1, ATL1, APOD, TPP1, TPRG1L, PLP1, SEC23IP, CHCHD6, SHANK3, ICAM5, RTN4, DLG2, ABLIM2, GNB2, SYT1, ELMO1, OXCT1, WASF2, ADGRL3, SKIC3, MYH9, WASF1, CLTA, PANK4, SARM1, CCNF, FMNL2, MRPL13, CDC50A, LMAN2, DBN1, LGALS3BP, CSPG5, ME1, GLTP, HDGF, CADPS, HRAS
